Paper: PMC3188957
Source: Rummagene, which extracts columns of genes from supplementary tables. Genes are given as human symbols even where the study used another organism, and not in the table's order.

Column: v1.xml-Table_2-Symbol
Genes (20): UGT2B15, CD36, S100P, UGT2B17, HOXA7, TNFRSF11B, TNFRSF4, AVP, MIF, CHGA, IFNL1, ANXA1, BDKRB2, VTN, MGAT3, UGT2B10, ANTXR1, CCL5, CAPN8, GAB2
